Paper: PMC12876907
Gene lists read by software from the paper's tables and supplementary files (Rummagene). Names were converted to human gene symbols, whatever the organism studied; row order is not kept.

Column: 41419_2026_8434_MOESM2_ESM.pdf-1-Gene; 41419_2026_8434_MOESM2_ESM.pdf-2-Gene
Genes (14): APAF1 BAD BAK1 BAX BID CASP3 CASP7 CASP9 FADD FAS PMAIP1 TNFRSF10A TNFRSF10B XIAP

Column: 41419_2026_8434_MOESM2_ESM.pdf-4-Gene
Genes (7): BRAF EGFR HRAS KRAS NRAS PIK3CA PTEN
